Paper: PMC11425880
Gene lists read by software from the paper's tables and supplementary files (Rummagene). Names were converted to human gene symbols, whatever the organism studied; row order is not kept.

Column: ADVS-11-2401593-s002.pdf-9-Name_of_Antibody
Genes (8): GAPDH, PDP1, PFKL, PFKM, PPARGC1A, SLC2A1, SLC2A2, SLC2A4
